Paper: PMC11823056
Source: Rummagene, which extracts columns of genes from supplementary tables. Genes are given as human symbols even where the study used another organism, and not in the table's order.

Column: 12885_2025_13650_MOESM1_ESM.pdf-0-C1
Genes (6): C2 C3 C4A C5 C6 C7

Column: 12885_2025_13650_MOESM4_ESM.txt--Supplementary_table_1_186_GT_genes
Genes (181): A4GALT A4GNT ABO ALG1 ALG10 ALG10B ALG11 ALG12 ALG13 ALG14 ALG2 ALG3 ALG5 ALG6 ALG8 ALG9 B3GALNT1 B3GALNT2 B3GALT1 B3GALT2 B3GALT4 B3GALT5 B3GALT6 B3GAT1 B3GAT2 B3GAT3 B3GLCT B3GNT2 B3GNT3 B3GNT4 B3GNT5 B3GNT6 B3GNT7 B3GNT8 B3GNT9 B4GALNT1 B4GALNT2 B4GALNT3 B4GALNT4 B4GALT1 B4GALT2 B4GALT3 B4GALT4 B4GALT5 B4GALT6 B4GALT7 B4GAT1 C1GALT1 CERCAM CHPF CHPF2 CHSY1 CHSY3 COLGALT1 COLGALT2 CSGALNACT1 CSGALNACT2 DPM1 DPY19L1 DPY19L2 DPY19L3 DPY19L4 EOGT EXT1 EXT2 EXTL1 EXTL2 EXTL3 FKRP FKTN FUT1 FUT2 FUT3 FUT4 FUT5 FUT6 FUT7 FUT8 FUT9 GALNT1 GALNT10 GALNT11 GALNT12 GALNT13 GALNT14 GALNT15 GALNT16 GALNT17 GALNT18 GALNT2 GALNT3 GALNT4 GALNT5 GALNT6 GALNT7 GALNT8 GALNT9 GBGT1 GCNT1 GCNT2 GCNT3 GCNT4 GCNT7 GLT1D1 GLT6D1 GLT8D1 GLT8D2 GXYLT2 GYG1 GYG2 GYS1 GYS2 HAS1 HAS2 HAS3 LARGE1 LARGE2 LFNG MFNG MGAT1 MGAT2 MGAT3 MGAT4A MGAT4B MGAT4C MGAT4D MGAT5 MGAT5B OGT PIGA PIGB PIGM PIGV PIGZ POFUT1 POFUT2 POFUT3 POFUT4 POGLUT1 POGLUT2 POGLUT3 POMGNT1 POMGNT2 POMT1 POMT2 QTGAL QTMAN RFNG ST3GAL1 ST3GAL2 ST3GAL3 ST3GAL4 ST3GAL5 ST3GAL6 ST6GAL1 ST6GAL2 ST6GALNAC1 ST6GALNAC2 ST6GALNAC3 ST6GALNAC4 ST6GALNAC5 ST6GALNAC6 ST8SIA1 ST8SIA2 ST8SIA3 ST8SIA4 ST8SIA5 ST8SIA6 STT3A STT3B TMTC1 TMTC2 TMTC3 TMTC4 UGCG UGGT1 UGGT2 UGT8 XXYLT1 XYLT1 XYLT2

Column: 12885_2025_13650_MOESM5_ESM.txt--Supplementary_table_2_univariate_Cox_regression_analysis
Genes (29): ALG3 ALG8 B3GALNT1 B3GALT2 B3GNT3 B3GNT8 B4GALNT1 B4GALT1 B4GALT4 CHPF CSGALNACT1 DPY19L1 FUT1 FUT4 GALNT14 GALNT2 GALNT3 GALNT4 GYS1 LARGE2 MFNG MGAT4A OGT PIGA ST3GAL3 ST3GAL6 ST6GALNAC6 ST8SIA1 XXYLT1
